Gene lists read by software from the paper's tables and supplementary files (Rummagene). Names were converted to human gene symbols, whatever the organism studied; row order is not kept.

Genes (7): HMOX2, SPRR1A, KRT16, HMOX1, TGM1, KRT14, SPRR2A
Column: pone.0273807.s007.docx-0-Gene_name
Caption: without finding major differences of expression in these subgroups compared to the general analysis (**S2 Table**)  Differential expression analysis of different subgroups of patient.(DOCX)  Click here for additional data file

Genes (30): SPRR2A, DSG1, KRT3, KEAP1, TGM1, TBP, NQO1, KRT16, DSC1, CUL3, EVPL, IVL, DSG2, HMOX1, B2M, HRNR, PPL, SPRR1A, DSP, TGM5, TGM3, CDSN, LOX, HMOX2, FLG, FLG2, KRT10, DSG3, SPRR3, UBB
Column: pone.0273807.s006.docx-0-Gene_name
Caption: late keratinocyte differentiation, based on our previous work [25]. Primer sequences are described in **S1 Table**  Sequences of primers used for qPCR.(DOCX)  Click here for additional data file

Paper: PMC9565379
